Paper: PMC6731563
Gene lists read by software from the paper's tables and supplementary files (Rummagene). Names were converted to human gene symbols, whatever the organism studied; row order is not kept.

Column: 13000_2019_Article_883.nxml--Gene_symbol
Caption: data from GSE66533 set which includes 33 fusion-positive and 25 fusion negative RMS cases [**1**]  List of the top probes/genes highly expressed in PAX3/7-FOXO1 fusion positive tumours (GEO, GSE66533 set)TFAP2BNOS1PIPOXNAV2OLIG1PITPNM3OLIG2XRN1
Genes (8): NAV2 OLIG1 PIPOX PITPNM3 TFAP2B OLIG2 NOS1 XRN1
